Paper: PMC3127767
Gene lists read by software from the paper's tables and supplementary files (Rummagene). Names were converted to human gene symbols, whatever the organism studied; row order is not kept.

Column: 1297-9716-42-72.nxml--Name
Caption: DCs were infected with S. suis strains 3**1**  Sequences of porcine-specific real-time PCR primersaTLR1TLR2TLR4TLR6PPIA
Genes (5): PPIA TLR1 TLR2 TLR4 TLR6
